Gene lists read by software from the paper's tables and supplementary files (Rummagene). Names were converted to human gene symbols, whatever the organism studied; row order is not kept.

Genes (9): HPSE, IFNG, IL4, IL6, MBL2, TAP1, TGFB1, TNF, VDR
Column: main.nxml-Table_1-Gene_symbol

Paper: PMC12444169
